Paper: PMC7131892 (part 102 of 222)
Gene lists read by software from the paper's tables and supplementary files (Rummagene). Names were converted to human gene symbols, whatever the organism studied; row order is not kept.

Column: NIHMS1554664-supplement-Sup_DataSet_4.xlsx-GO_BD_AB-Unnamed_406
Genes (12): ALCAM, BRSK2, CHEK2, CREBRF, MAFB, RP1L1, SMAD3, SYCE1L, TBC1D26, TRAPPC5, WNT10B, ZNF609

Column: NIHMS1554664-supplement-Sup_DataSet_4.xlsx-GO_BD_AB-Unnamed_407
Genes (12): ADCY1, ADGRB1, CEP135, CHEK2, CMTM8, GPRC5B, KRT25, LCMT1, NLGN2, RPH3AL, SCN5A, USP17L2

Column: NIHMS1554664-supplement-Sup_DataSet_4.xlsx-GO_BD_AB-Unnamed_408
Genes (12): ARHGEF38, B3GNT2, CAV3, CHRNB1, CNTN2, DCTN2, GDF3, HNF4G, MAP10, NOD2, SNX2, TRAPPC6B

Column: NIHMS1554664-supplement-Sup_DataSet_4.xlsx-GO_BD_AB-Unnamed_409
Genes (12): ARHGAP8, AXL, BHLHA9, CKAP5, EFNA5, MED30, NUP62, PLA2G6, SEMA3E, SLC8A1, SPATA13, USP47

Column: NIHMS1554664-supplement-Sup_DataSet_4.xlsx-GO_BD_AB-Unnamed_410
Genes (12): ARHGDIG, ARHGEF37, CCDC14, CDH2, CIB1, GPER1, HOXB9, NKX2-5, NLRP7, STING1, SUPT4H1, WEE2

Column: NIHMS1554664-supplement-Sup_DataSet_4.xlsx-GO_BD_AB-Unnamed_411
Genes (12): ARFGAP3, CCDC85B, CIB1, FIS1, HOXB9, INPP5J, KIF5B, NEB, NOS3, QTRT1, RABIF, TMIGD2

Column: NIHMS1554664-supplement-Sup_DataSet_4.xlsx-GO_BD_AB-Unnamed_412
Genes (12): ABCA1, BICD2, CHUK, FAF1, FHL3, GDPGP1, OR10A4, PGAM5, PHB2, PYGO1, SERPINF2, SSNA1

Column: NIHMS1554664-supplement-Sup_DataSet_4.xlsx-GO_BD_AB-Unnamed_413
Genes (12): CTNNB1, GJB2, GRIN2A, HEXA, HSF1, KIF18B, PLA2G1B, PRR5-ARHGAP8, RTTN, SETD3, SOX7, UBXN2B

Column: NIHMS1554664-supplement-Sup_DataSet_4.xlsx-GO_BD_AB-Unnamed_414
Genes (12): CETN1, DENND5A, FADD, GRIK1, PDGFD, RET, RGS21, RNF212B, SAPCD2, SMTN, SOCS1, TENM3

Column: NIHMS1554664-supplement-Sup_DataSet_4.xlsx-GO_BD_AB-Unnamed_415
Genes (11): CCDC88B, HASPIN, NKX3-1, PRKN, S1PR1, SOSTDC1, SYCE3, TBX1, TRDN, UGT1A9, XPOT

Column: NIHMS1554664-supplement-Sup_DataSet_4.xlsx-GO_BD_AB-Unnamed_416
Genes (11): CATSPERZ, CX3CR1, FMNL1, FPR2, GDF3, INKA1, KATNA1, MCC, PDE4DIP, PHB1, UGT1A1

Column: NIHMS1554664-supplement-Sup_DataSet_4.xlsx-GO_BD_AB-Unnamed_417
Genes (11): AP3M1, FPR1, KIF24, KIF4B, MLLT3, OR51E2, POLR3D, PPP1R42, SHC4, UGT1A8, WT1

Column: NIHMS1554664-supplement-Sup_DataSet_4.xlsx-GO_BD_AB-Unnamed_418
Genes (11): BTBD18, CFAP73, CIB1, FEZ2, GEN1, IL12A, NRG3, PTEN, SGCZ, TRIM68, UGT1A10

Column: NIHMS1554664-supplement-Sup_DataSet_4.xlsx-GO_BD_AB-Unnamed_419
Genes (10): ANKFY1, AURKB, INPP5D, IRS2, KMT2D, MAPK11, MAPT, NRTN, PDXP, PPP1CA

Column: NIHMS1554664-supplement-Sup_DataSet_4.xlsx-GO_BD_AB-Unnamed_420
Genes (11): AXL, CCDC66, CHP1, DSCAM, IRS2, LGALS9, MTFP1, PPP1CC, RARG, SMYD3, UGT1A7

Column: NIHMS1554664-supplement-Sup_DataSet_4.xlsx-GO_BD_AB-Unnamed_421
Genes (11): AFAP1L2, BICD2, CFHR1, DNAJB13, MAPT, NLRP7, PCGF5, PIK3CD, RAD21L1, STAC3, VANGL1

Column: NIHMS1554664-supplement-Sup_DataSet_4.xlsx-GO_BD_AB-Unnamed_422
Genes (11): CTNNB1, FGF3, HEPACAM2, IL13, NPM1, NR2F2, PLEKHG5, PRKAR1B, TERB1, TNKS, UGT1A4

Column: NIHMS1554664-supplement-Sup_DataSet_4.xlsx-GO_BD_AB-Unnamed_423
Genes (11): DDIT4, DEFB4A, H2AJ, IST1, JUP, KIF19, NBR1, PLEKHG7, PTAFR, PTTG2, ZFP36L1

Column: NIHMS1554664-supplement-Sup_DataSet_4.xlsx-GO_BD_AB-Unnamed_424
Genes (10): AGPAT2, ALKAL2, BCL9L, C3AR1, CENPS-CORT, CHRNA9, ERCC6L2, PTGDR, SBK2, XRCC2

Column: NIHMS1554664-supplement-Sup_DataSet_4.xlsx-GO_BD_AB-Unnamed_425
Genes (11): BCL2L2-PABPN1, C12orf76, EXOC7, KCTD6, MRTFB, PINX1, PTPN1, RGPD4, RINL, SCG2, TRIM56

Column: NIHMS1554664-supplement-Sup_DataSet_4.xlsx-GO_BD_AB-Unnamed_426
Genes (11): ALKAL1, CEP97, CHMP4A, CX3CR1, DYNC1H1, DYNLL2, GAP43, NPAS4, PYDC1, RILPL1, RXRA

Column: NIHMS1554664-supplement-Sup_DataSet_4.xlsx-GO_BD_AB-Unnamed_427
Genes (10): ADAM9, ADORA2B, AP2A1, FGF3, FZD4, HTT, INS, LAMB2, LAMTOR4, NDN

Column: NIHMS1554664-supplement-Sup_DataSet_4.xlsx-GO_BD_AB-Unnamed_428
Genes (10): C15orf62, CCL11, CD14, CHMP1B, DDIT3, HOXB4, IL12A, MYMK, SRC, STMN3

Column: NIHMS1554664-supplement-Sup_DataSet_4.xlsx-GO_BD_AB-Unnamed_429
Genes (9): CXCR6, DACT3, LCK, MAPK12, NOXA1, ODAD3, PROP1, SOCS5, TNIP2

Column: NIHMS1554664-supplement-Sup_DataSet_4.xlsx-GO_BD_AB-Unnamed_430
Genes (9): AZU1, CEP63, CHRNA7, CXCL10, INKA2, LURAP1, MYBPC1, TBC1D28, UVRAG

Column: NIHMS1554664-supplement-Sup_DataSet_4.xlsx-GO_BD_AB-Unnamed_431
Genes (10): ATOH1, CCDC69, CEP57L1, KIF13B, MEI4, PAX5, PLEKHG4, PTAFR, PTGER4, RUVBL1

Column: NIHMS1554664-supplement-Sup_DataSet_4.xlsx-GO_BD_AB-Unnamed_432
Genes (9): AVPR1B, CTDNEP1, CXCL8, IFNB1, IL16, RUVBL2, RYR1, SRGAP3, TOGARAM1

Column: NIHMS1554664-supplement-Sup_DataSet_4.xlsx-GO_BD_AB-Unnamed_433
Genes (9): C3AR1, CABCOCO1, CCL19, IARS1, MYL6B, PRC1, RIMS2, SPRED2, WNT10B

Column: NIHMS1554664-supplement-Sup_DataSet_4.xlsx-GO_BD_AB-Unnamed_434
Genes (9): CORO1B, CTNND1, FBXL7, FOXL1, IPO4, KIAA0753, NACA, PRNP, ZNF35

Column: NIHMS1554664-supplement-Sup_DataSet_4.xlsx-GO_BD_AB-Unnamed_435
Genes (9): CACNA1H, CD14, CYP7B1, EIF2AK3, GRIN1, IFT54, PDE4B, RYR2, TRAPPC4

Column: NIHMS1554664-supplement-Sup_DataSet_4.xlsx-GO_BD_AB-Unnamed_436
Genes (9): AKAP13, CIB1, DAG1, DCTN1, FZD8, LAMA2, MALT1, STK39, STRN3

Column: NIHMS1554664-supplement-Sup_DataSet_4.xlsx-GO_BD_AB-Unnamed_437
Genes (9): CALM1, CEBPB, DAB1, FSHR, HIC1, HSF1, MRTFA, MZT1, RGPD4

Column: NIHMS1554664-supplement-Sup_DataSet_4.xlsx-GO_BD_AB-Unnamed_438
Genes (9): ARHGEF12, AZU1, MTOR, NF1, PAQR8, RAD51D, SAA1, SPIRE2, TBL1XR1

Column: NIHMS1554664-supplement-Sup_DataSet_4.xlsx-GO_BD_AB-Unnamed_439
Genes (9): AMER3, C1QTNF4, CD3E, DRG1, E2F4, NEK5, PRKCE, PTPRM, SRGAP1

Column: NIHMS1554664-supplement-Sup_DataSet_4.xlsx-GO_BD_AB-Unnamed_440
Genes (9): BICD2, CTNNBIP1, GRK5, IL17D, MAP10, PDGFA, SVIL, TADA3, VEGFB

Column: NIHMS1554664-supplement-Sup_DataSet_4.xlsx-GO_BD_AB-Unnamed_441
Genes (9): ADARB1, KRT13, MST1, MYO5A, NRXN1, NUP62, RASGRP1, SPATC1, SPDYC

Column: NIHMS1554664-supplement-Sup_DataSet_4.xlsx-GO_BD_AB-Unnamed_442
Genes (9): CCL19, CEP43, CSNK1A1L, DCTN1, IFT140, KEL, PTGER4, SPTAN1, XCR1

Column: NIHMS1554664-supplement-Sup_DataSet_4.xlsx-GO_BD_AB-Unnamed_443
Genes (9): CCDC183, CCR9, CEP43, FZD2, MYD88, MYO1C, P2RY6, RILPL1, RYR2

Column: NIHMS1554664-supplement-Sup_DataSet_4.xlsx-GO_BD_AB-Unnamed_444
Genes (9): ARL2, CEBPB, HEPACAM2, KAT5, MARCHF5, MTOR, SPTBN2, TMEM64, VDAC1

Column: NIHMS1554664-supplement-Sup_DataSet_4.xlsx-GO_BD_AB-Unnamed_445
Genes (9): CMKLR1, CYP7B1, H2AX, ITSN2, LRRC10, RELA, SHISA2, SPDYE3, TTLL3

Column: NIHMS1554664-supplement-Sup_DataSet_4.xlsx-GO_BD_AB-Unnamed_446
Genes (9): B4GAT1, CALM1, CHUK, FBF1, FRAT2, HAUS3, HPSE, IRGM, RARG

Column: NIHMS1554664-supplement-Sup_DataSet_4.xlsx-GO_BD_AB-Unnamed_447
Genes (7): HRAS, MYD88, SOX2, UBXN2B, UGT1A10, UNC13B, XRCC2

Column: NIHMS1554664-supplement-Sup_DataSet_4.xlsx-GO_BD_AB-Unnamed_448
Genes (9): CDC42BPB, KAT5, PTPN2, RAB6C, RABL6, SAA1, SIAH2, SMTNL1, UGT1A7

Column: NIHMS1554664-supplement-Sup_DataSet_4.xlsx-GO_BD_AB-Unnamed_449
Genes (9): DENND4B, FOSL1, KIF4B, MYBPHL, PLCB1, RELA, RGPD4, RNF26, TWF2

Column: NIHMS1554664-supplement-Sup_DataSet_4.xlsx-GO_BD_AB-Unnamed_450
Genes (8): ARHGEF15, BDNF, DYNC1H1, ESRRA, GPX1, HEG1, STMND1, TSKU

Column: NIHMS1554664-supplement-Sup_DataSet_4.xlsx-GO_BD_AB-Unnamed_451
Genes (8): ADCY5, AP2A2, CDK5R1, KLHL41, MCIDAS, RUSC2, SFI1, STAT5B

Column: NIHMS1554664-supplement-Sup_DataSet_4.xlsx-GO_BD_AB-Unnamed_452
Genes (8): ABAT, CD34, CNTF, DEFB104A, HYLS1, RBM14, RUNDC1, TRIB1

Column: NIHMS1554664-supplement-Sup_DataSet_4.xlsx-GO_BD_AB-Unnamed_453
Genes (8): DAG1, DCANP1, DEFB104B, NKX2-5, RASGEF1A, TLR10, TMEM141, UVRAG

Column: NIHMS1554664-supplement-Sup_DataSet_4.xlsx-GO_BD_AB-Unnamed_454
Genes (8): CCDC13, INF2, ITSN2, PRPF8, RHOG, RUVBL2, TIFAB, TLR1

Column: NIHMS1554664-supplement-Sup_DataSet_4.xlsx-GO_BD_AB-Unnamed_455
Genes (7): ADCY6, ANO6, CALM1, CHML, GRIN2A, HAUS5, TLR6

Column: NIHMS1554664-supplement-Sup_DataSet_4.xlsx-GO_BD_AB-Unnamed_456
Genes (7): CEP290, CHMP1B, DEFB4B, ECT2L, IL20RB, NPAS4, ZNRF3

Column: NIHMS1554664-supplement-Sup_DataSet_4.xlsx-GO_BD_AB-Unnamed_457
Genes (7): CMKLR1, DCAF12, DNAAF4, IL17RA, IPO7, KREMEN1, LEP

Column: NIHMS1554664-supplement-Sup_DataSet_4.xlsx-GO_BD_AB-Unnamed_458
Genes (6): DENND6B, GRB2, LEP, NR1D2, SPOUT1, ZNF703

Column: NIHMS1554664-supplement-Sup_DataSet_4.xlsx-GO_BD_AB-Unnamed_459
Genes (6): CALR, DENND1B, FZD4, HRAS, KIAA0753, NPY2R

Column: NIHMS1554664-supplement-Sup_DataSet_4.xlsx-GO_BD_AB-Unnamed_460
Genes (7): ARHGEF33, CDH4, CFAP206, GLMN, IFT54, NOTUM, TRAF6

Column: NIHMS1554664-supplement-Sup_DataSet_4.xlsx-GO_BD_AB-Unnamed_461
Genes (6): DCTN1, DHX36, MED16, PRKN, PTPN11, TBC1D26

Column: NIHMS1554664-supplement-Sup_DataSet_4.xlsx-GO_BD_AB-Unnamed_462
Genes (6): EGR3, GCGR, MZT1, NR2F1, ROR1, TRAF6

Column: NIHMS1554664-supplement-Sup_DataSet_4.xlsx-GO_BD_AB-Unnamed_463
Genes (6): ATP6V0C, CFAP96, DDIT3, FNIP1, NRXN1, YES1

Column: NIHMS1554664-supplement-Sup_DataSet_4.xlsx-GO_BD_AB-Unnamed_464
Genes (6): ARHGEF38, CCR8, CHRNA7, DEFB104A, MAP10, WWOX

Column: NIHMS1554664-supplement-Sup_DataSet_4.xlsx-GO_BD_AB-Unnamed_465
Genes (6): ARHGEF25, BCL9L, CXCR2, DEFB104B, LPL, NUP62

Column: NIHMS1554664-supplement-Sup_DataSet_4.xlsx-GO_BD_AB-Unnamed_466
Genes (5): CEP43, GNG2, NR2C2, SCRIB, SPHK1

Column: NIHMS1554664-supplement-Sup_DataSet_4.xlsx-GO_BD_AB-Unnamed_467
Genes (6): CIDEA, DEFB114, DYNLT2B, GRIN2B, TMEM102, TRABD2A

Column: NIHMS1554664-supplement-Sup_DataSet_4.xlsx-GO_BD_AB-Unnamed_468
Genes (5): CCL13, GBA1, MITF, TRIM59, ZNF366

Column: NIHMS1554664-supplement-Sup_DataSet_4.xlsx-GO_BD_AB-Unnamed_469
Genes (5): ARL2, DYNAP, IL17RA, RNF220, SIAH2

Column: NIHMS1554664-supplement-Sup_DataSet_4.xlsx-GO_BD_AB-Unnamed_470
Genes (5): DEFB114, HAUS3, MAGI2, TAF7, UNC5C

Column: NIHMS1554664-supplement-Sup_DataSet_4.xlsx-GO_BD_AB-Unnamed_471
Genes (5): CHID1, EXT1, P2RX2, PER1, UBXN2B

Column: NIHMS1554664-supplement-Sup_DataSet_4.xlsx-GO_BD_AB-Unnamed_472
Genes (5): CALR, CD28, FES, RAB6C, WNT7B

Column: NIHMS1554664-supplement-Sup_DataSet_4.xlsx-GO_BD_AB-Unnamed_473
Genes (5): CCDC13, CSF1R, NRIP1, PER1, TMEM198

Column: NIHMS1554664-supplement-Sup_DataSet_4.xlsx-GO_BD_AB-Unnamed_475
Genes (5): ALOX15B, CAMK1D, HAUS5, LRRK2, PENK

Column: NIHMS1554664-supplement-Sup_DataSet_4.xlsx-GO_BD_AB-Unnamed_476
Genes (5): DNAAF4, GAS6, KCNK4, RELN, SSC5D

Column: NIHMS1554664-supplement-Sup_DataSet_4.xlsx-GO_BD_AB-Unnamed_477
Genes (5): CEP95, F2, FAM53B, PAQR7, PTGDR2

Column: NIHMS1554664-supplement-Sup_DataSet_4.xlsx-GO_BD_AB-Unnamed_478
Genes (5): CCR3, DYNLL2, F2R, RUVBL2, SULF2

Column: NIHMS1554664-supplement-Sup_DataSet_4.xlsx-GO_SCZ_FB-intersection
Genes (192): AARS1, AASS, ABCB4, ABCC8, ACP3, ADIPOR2, AGBL5, AGO1, ALS2, ANKIB1, AP2B1, ARF5, ARHGAP44, ARPC3, ATG16L1, ATP1A2, BAD, BAIAP3, BAZ1B, BRCA1, CACNA1G, CACNG3, CAMK2B, CASP10, CCT4, CDC23, CELSR3, CFH, CFLAR, CFTR, CHRNA3, CLU, CNOT1, CNOT2, CNOT4, CPEB3, CREBBP, CTDP1, CTNNA1, CTNNA2, CUL3, CUL7, CYP2D6, CYP51A1, DDHD2, DEPDC1, DGKG, DLG1, DNAH9, DPM1, EFNA2, EIF2AK2, ELAC2, ELP1, ENPP4, EPB41L2, FAR2, FGF10, FGFR1, FGR, FHIP1B, FKBP1A, FKBP4, FLT4, FOXO3, FOXP1, FSCN1, FUZ, GABRA1, GCLC, GDE1, GOPC, GRAP2, GRIN2D, GSTO2, GUCY1B1, HIPK2, HPN, HSPB6, IARS2, IBTK, ISL1, ITGA3, KDM1A, KDM4A, KITLG, KLC1, KMT2E, KRIT1, LAP3, LASP1, LTF, MAD1L1, MAN2B2, MAP3K9, MAPK3, MARK3, MARK4, MAT2B, MED24, MKS1, MNAT1, MRE11, MSH2, MSR1, MTMR7, MYH13, MYOM2, NFKB1, NGFR, NOS2, NR1H4, NRCAM, NUDCD3, P2RX3, PAF1, PAFAH1B1, PARK7, PHF20, PIK3C2A, PIK3CB, PLCL1, PNKP, PON1, POU2F2, PPIE, PPM1F, PPP2R5B, PRKAR2B, PRKCH, PRMT5, PSEN1, PSME4, PTBP1, PTPRU, RAB27A, RAB27B, RALA, RANBP9, RBM5, RECQL, RHOA, RIMS1, RIPOR1, RNF10, RORA, ROS1, RPS20, RRM2B, RTN4R, SCARB1, SCARF1, SCIN, SCMH1, SEMA3F, SEMA3G, SEZ6, SGTA, SH2D2A, SIRT2, SIX4, SLC22A16, SLC4A1, SLC7A2, SLC8A3, SLC9A1, SMG6, SNAI2, SNCAIP, SNU13, SOX8, SP100, SPAG9, SPCS1, SREBF1, SRP54, SRRT, ST3GAL1, STAB1, STAU2, STPG1, TAC1, TBC1D10A, THRAP3, TNK2, UBR2, UPF1, UQCRC1, UTP18, VAMP3, VTA1, ZNF207

Column: NIHMS1554664-supplement-Sup_DataSet_4.xlsx-GO_SCZ_FB-Unnamed_10
Genes (233): AARS1, ABCB4, ABCC8, ACACB, ACD, ACTN2, ACVR2A, AGA, AIFM2, ALDH3A2, ALMS1, AMBRA1, ANK1, ANKIB1, AP2B1, ARHGAP31, ARID1B, ARID4A, ATG16L1, ATP1A2, ATP2B4, BAD, BAIAP2L1, BAIAP3, BLMH, BRCA1, CACNA1C, CACNA1G, CACNG3, CALCR, CAMK2B, CD74, CFLAR, CFTR, CHD8, CHRNA4, CLCN3, CLU, COPZ2, CP, CREBBP, CTNNA1, CUBN, CUL3, CUL7, DAZL, DBF4, DDHD2, DDX11, DGKH, DLG4, DNAH5, DNAH9, DNAJA3, DNM2, DVL2, DYRK4, EDC4, EFNA2, EFTUD2, EHD2, EIF2AK2, ELP4, EP300, EPHA4, EPN2, ERRFI1, EVX1, EYA1, FGFR1, FKBP4, FKBP8, FLT3LG, FLT4, FOXO3, FYN, GABRA1, GABRP, GCLC, GLG1, GLRX2, GNB1, GOPC, GRAP2, GRIK5, HARS2, HECW1, HIPK2, IFI35, IK, ING3, INSRR, IP6K2, ITGA2B, ITGA3, JMJD6, KCNG1, KCNQ1, KDM1A, KDM2B, KDM4A, KIF17, KLHL20, KMT2E, KRIT1, LASP1, LRP1, LTA4H, LYPLA2, MAIP1, MAP3K9, MAP4, MAPK3, MAPK8IP2, MAPRE3, MARK4, MAVS, MDH1, MED24, MEF2C, MKS1, MOV10L1, MRE11, MSR1, MTG2, MTHFD2, MTMR2, MTMR7, MVP, MYH13, MYH9, NCK1, NCOA1, NDUFAB1, NEURL1, NISCH, NME1-NME2, NOP58, NR1H3, NR1H4, NRP1, NSF, NSUN2, NUDCD3, OGFOD2, OSBPL7, P2RX4, PAF1, PAFAH1B1, PALS2, PARK7, PARP3, PAX2, PAX6, PDIA5, PDK2, PDK4, PEX5L, PIK3CB, PKD1, PLCG1, PNPLA5, POLD1, PON3, PPARGC1A, PPP2R3A, PPP5C, PRKAR2B, PRKCZ, PRMT1, PSEN1, PSMB1, PSMC5, PSMD7, PTPN23, PTPRH, RAB27B, RAD51C, RALBP1, RARB, RBX1, REV3L, RHEB, RHOA, RORA, RPL26L1, RPS5, RPUSD1, RTN4R, SCARB1, SCIN, SEZ6, SIRT2, SLC11A1, SLC12A2, SLC32A1, SLC8A3, SMCHD1, SMG6, SNAI2, SNX11, SPTBN1, SREBF1, SRI, ST3GAL1, STRAP, STX7, SYT1, SYT7, TBC1D5, TBXA2R, TCP1, TFAP2B, TMEM161A, TNK2, TP53BP1, TPR, TRAF3IP2, TUBG2, UNC13D, UPF1, USP46, VAMP3, VPS35, VPS41, VRK2, WNT16, XYLT2, YWHAE, ZC3H7B, ZFP36, ZFYVE16, ZNF207

Column: NIHMS1554664-supplement-Sup_DataSet_4.xlsx-GO_SCZ_FB-Unnamed_11
Genes (252): AARS1, ABCA7, ABCB4, ABCC8, ACACB, ACP3, ACSM3, ACTB, AGO2, AKT3, ALOX5, AMPH, ANK1, ANLN, AP2S1, APBA1, ASH2L, ATG5, ATP2B4, ATP2C1, AXIN1, B4GALT7, BAD, BAIAP2L1, BAZ1B, BRCA1, BRINP1, CACNA1D, CACNA1S, CALCOCO1, CAMK2B, CAPN1, CCT7, CD74, CD9, CDH3, CDIP1, CDK2AP1, CECR2, CELF2, CELSR3, CHADL, CHDH, CHRM3, CHRNA3, CHRNB4, CLU, CNOT6L, CNTN1, CORO1A, CP, CTDP1, CTNNA1, CTNNA2, CUL3, CYP17A1, CYRIB, DAZL, DDC, DDHD2, DDX11, DDX20, DEPDC1, DERL2, DHX33, DLG1, DLG4, DLX2, DNAH5, DNAJB6, DNM2, DTNBP1, DVL2, DYNC1I2, DYRK4, EFNA3, EIF4B, EP300, ERCC8, ERLEC1, EXOSC7, FARP2, FARSB, FBXL3, FCGR1A, FGF10, FGF23, FGFR1, FKBP1B, FNIP2, FOXN3, FOXO3, FUS, FUT8, FUZ, FYN, FZD3, GABRA4, GATA3, GCLM, GLRB, GRIN2D, GRIN3B, GSTO1, GUCY2C, HNF1A, HOMER3, HSD17B6, HSPE1, IBTK, IP6K2, KAT8, KDM2B, KDM3B, KDM4A, KIF1B, KITLG, KMT2E, LETM2, LFNG, LRP1, LRP4, LTA4H, MAP2K7, MAP4, MAPK8IP2, MAVS, MBD3, ME1, MED1, MED24, MGRN1, MLH1, MOCS3, MPO, MRE11, MSH6, MTHFD1, MTHFD2, MTMR3, MYCBP2, MYH13, MYO16, NDE1, NDFIP2, NDRG4, NDUFAB1, NEBL, NEDD4L, NFKB1, NFYC, NISCH, NLK, NOS1, NOS2, NR1H4, NTSR1, NUP160, OSBPL7, P2RX7, PAFAH1B1, PARK7, PCGF6, PDIA5, PEPD, PHLPP1, PIK3C2A, PIK3C3, PLA2G3, PLCG1, PNPLA3, POLA2, POMT2, PPM1A, PPP1R13B, PPP1R16B, PPP2CB, PPP2R3A, PRKD3, PRPF3, PSMA4, PTGIS, PTK2B, PTPRC, PUM2, RAD51, RALBP1, RANGAP1, RBM5, RC3H2, REV3L, RFTN2, RHCG, RHOA, RIMS1, RIPOR1, RNF216, ROCK1, ROS1, RPGRIP1L, RPS6KB1, SARM1, SARS2, SCARB1, SCARF1, SCIN, SDCCAG8, SF3B1, SIRT2, SIX4, SLC35H1, SLC4A9, SLC8A2, SLC9A1, SMARCD1, SMG6, SMO, SNAP23, SNAP25, SNAP91, SNX1, SPRTN, SRPK2, STXBP2, SYNGR1, SYT1, SYT13, TAC1, TAF6, TBC1D5, TFAP2B, TFRC, TGFB1, THOC5, THRAP3, TLE4, TMED2, TNK2, TP53BP1, TP53INP2, TRIM37, TRIP6, TUBG2, TWNK, USH1C, UTP18, WDR3, WWTR1, XBP1, YBX3, YTHDC2, YWHAE

Column: NIHMS1554664-supplement-Sup_DataSet_4.xlsx-GO_SCZ_FB-Unnamed_12
Genes (262): ABCB4, ABCC2, ABCC8, ADCY2, AGO1, AGO3, AHCY, AKAP6, ANK1, AP1B1, AP2S1, APBB3, ARCN1, ARSA, ATP1A2, ATP2C1, ATP6V0B, AXIN1, B4GALT7, BABAM2, BAG4, BAIAP2L1, BAZ1B, BAZ2A, BCAR1, BRCA1, CACNA1A, CACNA1D, CACNA2D2, CACNB2, CALCR, CAMK2B, CANX, CD40, CDC14B, CDC23, CDK5RAP1, CENPM, CHPF2, CHRNA2, CHRNA3, CIAPIN1, CLASP1, CLCN3, CPEB1, CREB3L1, CREBBP, CRLF1, CROCC, CRY1, CRY2, CTDP1, CUL1, CX3CL1, CYP1B1, CYP2D6, DARS2, DERA, DHX33, DLG1, DLG2, DNAH11, DNAH9, DNAJA2, DNM2, DPEP3, DYRK4, EDEM2, EHD2, EIF2AK2, EIF4B, ELP3, EP300, EPHA3, ETV1, EXOSC5, EXTL3, FARP2, FGF8, FKBP9, FOXP1, FYN, GABARAPL2, GABRG2, GAL, GATA3, GLRB, GLS, GNB1, GOPC, GRIA1, GRIA2, GSTO2, HIF1A, HIP1R, HIPK2, HIRA, HSPD1, IGSF9B, IL12B, IL33, INPP5D, INTS13, IRF3, ITPKC, JADE1, JMJD6, KCNH2, KIF1B, KIF20B, KITLG, KLHL20, KMT2C, KPNA6, L3MBTL2, LAMC3, LIMA1, LIPC, LIPG, LRP1, MAP2K4, MAP4K3, MAPK1, MAPK3, MAPK8IP2, MARK2, MARK4, MCL1, MEF2C, MKS1, MLH1, MTMR9, MVP, MYBPC2, NAA40, NCDN, NCK1, NCOA3, NDUFS1, NEK1, NFKB1, NKX2-2, NOP14, NOS1, NPC1L1, NR1H3, NR4A3, NUAK1, NUB1, NUMBL, PALS1, PARK7, PARN, PCM1, PDK4, PEPD, PEX16, PHACTR3, PHF7, PHLDB1, PICALM, PIK3C2A, PIK3CB, PLA2G10, PLCG1, PLCH2, PLEKHB1, PPARG, PPARGC1A, PPP2CB, PPP2R5D, PRKCZ, PRMT1, PRMT5, PRMT7, PROX1, PRPF3, PRPF31, PSEN1, PSMC4, PSMD9, PSME4, PTGES3L-AARSD1, PTK2B, PTPRC, PTPRZ1, PUM2, RAB10, RAB21, RABEP1, RAD51C, RAI1, RANBP3, RBBP5, RC3H2, REXO2, RHBDF1, RHOA, RIMS3, RNF216, RNF8, ROPN1B, RORA, RPGRIP1L, RRM2B, SACK1D, SCARB1, SCARF1, SCIN, SDCCAG8, SDK2, SEC22C, SH3YL1, SIRT2, SLC18A1, SLC25A17, SLC30A9, SLC32A1, SLC8A3, SLC9A5, SMARCA4, SMOX, SNAI2, SNAP25, SNTA1, SNX1, SPAG9, SPR, SRI, ST18, STAP1, STX7, STYK1, SYNDIG1, SYT1, SYT7, TESPA1, TFB1M, TFRC, TGFB1, TMED2, TNRC6B, TOB1, TP53BP1, TRIM37, TRIP4, TUBGCP6, TXNL4A, TYW5, UBA6, UBE2K, USP13, VAMP3, VCL, VPS33A, WASL, WDR1, WNT5A, XRCC3, XRCC5, YWHAE, ZRANB1

Column: NIHMS1554664-supplement-Sup_DataSet_4.xlsx-GO_SCZ_FB-Unnamed_13
Genes (260): AADAC, ABCC8, ABHD5, ACD, ACTB, ACVR2A, ADGRB1, ADRA1A, ADSS2, AGO3, AKAP6, AKAP8L, AMBRA1, ANAPC5, ANAPC7, AP2B1, AP3D1, APBA1, APH1A, APPBP2, ARFRP1, ATF4, ATG2A, ATP1A2, ATP1B3, ATP2A2, ATP2B4, ATXN7L3, B4GALT1, BLVRB, BPNT2, BRCA1, BSN, BTBD1, C12orf57, CACNA1S, CAD, CAPG, CAPN3, CAV2, CBFB, CDC23, CDK5, CELF4, CENPA, CETP, CHRM3, CHRNA3, CHRNA4, CLIP3, CLU, CNOT9, COPS4, CRY1, CTNNA1, CUL3, CUL9, CWC27, CX3CL1, CYP46A1, DAO, DDX11, DGKI, DIS3, DLG1, DLG2, DLG4, DLX5, DNAH1, DNAJA3, DNAJC10, DNM2, DPF1, DTNBP1, EHD1, EIF3E, EIF4B, ELMO2, ELP2, ENDOG, ENTREP3, EXOSC5, FAM13B, FER, FGFR1, FOXP1, FSCN1, FUT8, FYN, FZD3, GABBR2, GABRA1, GRIA2, GSR, GSTO1, GUCA1A, HARS2, HIP1R, HIPK2, HSPD1, IFNA6, IFNGR1, IGF2BP2, INPP5D, INSRR, KCNA1, KCNQ1, KIF2A, KPNA6, LCAT, LFNG, LGMN, LMAN1, LRP8, MAPK1, MAPKAPK5, MAPRE3, MARS1, MAVS, MBD3, ME1, MED1, MED17, MEF2C, MEN1, MGME1, MIB1, MMP16, MNAT1, MSH6, MSX1, MTHFD1L, MTMR2, MTMR4, MYH13, MYO16, MYOM2, NAT10, NCDN, NCK1, NDUFB4, NDUFS1, NEO1, NEURL1, NFAM1, NFATC1, NGEF, NIN, NOS1, NR1H4, NRBF2, NRG1, NT5C2, OGFOD2, P2RX3, PAFAH1B1, PARD3, PARK7, PCBP4, PDE10A, PDK2, PEX6, PGM3, PI4K2B, PIAS1, PKD1, PLCB3, PLCL1, PPARG, PPARGC1A, PPIE, PPP2CB, PRCP, PRDX5, PRKCB, PRKCZ, PROX1, PTGES3L-AARSD1, PTK2B, PTPN23, PTPN6, PTPRC, PUM1, RAB10, RABEP1, RAD18, RANBP3, RANGAP1, RHOA, RIF1, RILP, RNF2, ROPN1, RPL18, RPS6KA2, RPTOR, SARS1, SCARB1, SCFD1, SCIN, SDCCAG8, SHQ1, SIRT2, SLC32A1, SLC47A1, SLC8A1, SLC9A1, SMARCA4, SMG6, SMU1, SNAP23, SNAP91, SNU13, SNX1, SOX4, SOX8, SPCS1, SPO11, SREBF1, STK4, STRN, STX1B, SUDS3, SYT1, TAF6, TAOK2, TARS2, TBPL1, TBXA2R, TEX14, TFRC, THRAP3, TLR2, TNFRSF12A, TNFSF13B, TNK2, TP73, TPR, TRMT9B, TSHZ3, TUBGCP2, UBE2D3, UBR2, UFL1, UGGT2, UIMC1, UNG, UQCRC1, USP13, USP2, VAC14, VAMP3, VEGFA, VPS33A, WHRN, WNT5A, WNT6, ZMAT2, ZNF207, ZRANB1

Column: NIHMS1554664-supplement-Sup_DataSet_4.xlsx-GO_SCZ_FB-Unnamed_14
Genes (268): AANAT, ABCC8, ACE, ACTR6, ADAM10, ADAMTS8, ADCY2, ADRA1A, AGO1, AGO4, AMBRA1, ANKS1B, ANLN, APOC2, APP, ARHGAP31, ARID1B, ASH2L, ASIC1, ATP1A2, ATP6V0A1, ATP6V0A2, ATP9A, B4GALT7, BAX, BAZ2A, BCL2L12, BCLAF1, BIRC3, BRPF3, CACNA1C, CAMK2B, CAPN3, CASP8, CC2D2A, CDC23, CDH1, CDH3, CDK5, CDON, CENPT, CEP192, CHRNA3, CHRNA5, CLCN3, CLSPN, CNOT12, CNOT4, COMT, COPS3, CRK, CSNK2A2, CTNNA1, CUL3, CUL9, CX3CL1, CYB5R4, CYP17A1, CYTH3, DDB2, DDX20, DGKZ, DKK3, DLG1, DNAH7, DNAH9, DNAJA1, DNAJB1, DRD4, EFEMP1, ENPEP, EPB41L2, ERBB4, EXD2, EXOC4, FANCI, FANCL, FKBP2, FLOT2, FOXP2, FTO, FUT8, FYN, GABRA1, GABRA6, GATB, GCKR, GDI2, GGCT, GLI3, GLRX2, GNMT, GOPC, GRIA1, GSK3B, HCFC2, HERC1, HIP1R, HIRA, HMGB1, HMGCR, HNRNPC, HOMER1, HOMER2, HSP90AA1, HSPD1, HYAL2, IFNA8, IGF2BP2, IGSF9B, IK, IL6R, INPP4A, INPP5K, INSRR, ITGA8, JAK2, KIF16B, KIF26A, KIFAP3, LBX1, LIPC, LRCH4, LRP8, LRRC4, LSM5, MAN1A1, MANBA, MAP3K9, MAPK1, MAPK8IP2, MAPKAP1, MARK2, MARS1, MCCC1, MCL1, MECOM, MOCOS, MSH2, MTO1, MYH13, MYL6, MYOM2, NAF1, NALCN, NCBP3, NDRG4, NEDD4, NEK4, NEURL1, NFKB1, NISCH, NLK, NME5, NOP56, NOS1, NPAS1, NR1H4, NRCAM, NSUN2, NUCLEOLIN, NUP160, OAS1, OPN3, OVOL1, P2RX3, PABPC4, PALS1, PARK7, PAX6, PCM1, PDE1A, PHF13, PHF24, PIBF1, PICALM, PKD1, PLCD3, POLA2, POLD1, PPARGC1A, PPM1F, PPP3CA, PREX2, PRKCH, PRODH, PRPF8, PRSS3, PSMC4, PTK2B, PTPRB, PTPRC, RAB27B, RAB3D, RANBP2, RARS1, RBX1, RC3H1, RHOA, RIF1, ROPN1, RPL31, RPS6KA2, SCN5A, SEC22C, SESN2, SETD1B, SIRT1, SLC12A2, SLC4A9, SLC6A11, SLC9A1, SLC9A3, SLC9B1, SLC9C2, SLURP1, SNAP29, SNRNP70, SOX9, SP1, SPCS3, SPI1, SPPL3, SPRTN, SPTBN1, SREBF1, SREBF2, SRF, STAB2, STAP1, STAT6, STRN, STX1B, STX4, SV2A, SYNE2, SYNGR4, SYT1, TACR2, TARS2, TEX15, THOC3, THRAP3, TLR2, TMED2, TNR, TNRC6A, TOX, TRIO, TRPM3, TRPS1, TTBK1, TUBG1, UBR2, UNC119B, USP28, VEGFA, VPS35, VPS35L, VRK2, WASL, WBP2NL, WDR81, WNT5A, XRCC5, ZC3H7B, ZFYVE16, ZNF207

Column: NIHMS1554664-supplement-Sup_DataSet_4.xlsx-GO_SCZ_FB-Unnamed_15
Genes (250): AASS, ABITRAM, ACACB, ACTB, ACVR2A, ADGRF5, ADIPOR2, ADRB1, AGO1, AGO2, AGO4, AKAP12, ALMS1, ANK1, AP1B1, AP3D1, APOB, APOC2, AS3MT, ASCL1, ASNS, ATF4, ATP11A, ATP6V0A1, ATP6V0A2, ATP9A, BAG4, BAX, BLM, BSN, C8B, CA6, CACNA1I, CACNA1S, CAMK2B, CCAR1, CD14, CD244, CDC20, CDC42, CDC73, CDH3, CDH7, CDK5R1, CENPA, CENPF, CHRNB4, CIT, CLCN6, CLTCL1, CLU, CNOT8, COPS7B, CPA6, CSK, CTTNBP2, CUL3, CUL9, DDX11, DEPDC1B, DGKI, DHX9, DIS3, DLG1, DLG4, DLX1, DLX2, DNA2, DNAJA1, DNM2, DOT1L, DPEP3, DRD2, DRD4, DTNBP1, DYNC2I2, EGFR, EIF3B, EIF3I, EIF4G3, EIF4H, EP300, EPB41L3, EPHA4, EPHB2, EPN3, EXOSC3, EZR, FARSB, FBL, FBXO31, FBXW4, FGF21, FGF8, FGFR1, FKBP1A, FKBP1C, FUT8, FUZ, FYN, FZD3, GABRR1, GAPDH, GLRA1, GNB1, GPC1, GPI, GPLD1, GRAP2, GRIK4, GSTO1, HARS1, HDAC9, HHAT, HIP1R, HIPK2, HMGB1, HSP90AB1, HSPD1, JAK1, KCNA7, KCNC1, KCNJ11, KIF2A, LAMTOR2, LGALS14, LIMA1, LIPM, LRP1, LTF, MAP1A, MAP2K3, MAP4K3, MAPK1, MAPK3, MAPKAPK5, MAPT, MARK2, MEF2C, MEN1, MFAP2, MRE11, MTHFD1, MTMR3, MTMR6, MTPN, MYL9, MYO15A, MYO16, MYO9A, NAT10, NBN, NCAPD3, NEDD4, NEDD4L, NEFH, NEUROD2, NFAM1, NFKBIA, NHP2, NLE1, NMT1, NOP58, NOX3, NPFFR2, NPPB, NR1H3, NRP1, NRXN3, NSF, NUAK1, NUB1, NUBP2, PADI2, PARD6A, PARK7, PAX8, PCGF6, PDIA3, PEX5L, PFN2, PIAS1, PICALM, PIK3CB, POMGNT1, PPIB, PPP1R12A, PPP2CB, PPP2R5E, PPP5C, PRKCZ, PROX1, PSME4, PSMG3, PTK2B, PTPN3, PTPRE, RAB10, RAB11FIP5, RANBP9, RANGRF, RBBP5, RBFOX1, RBX1, RCOR1, RELN, RETSAT, RIF1, RPGRIP1L, RPS9, SETDB1, SEZ6, SLC37A2, SLC4A4, SLC6A2, SLC9B1, SMG7, SORL1, SPPL2A, SRF, STX1B, SYT1, TBC1D5, TCOF1, TEAD3, TFAP2B, TIMP2, TLR2, TMOD2, TNR, TOPAZ1, TPO, TPR, TRAPPC3, TRIT1, TRPC4, TTC7A, TUBG2, TUBGCP4, TYW5, UBR2, USP2, USP36, VRK2, VTI1B, WDFY1, YIPF1, ZC3H11A, ZC3HAV1, ZNF365

Column: NIHMS1554664-supplement-Sup_DataSet_4.xlsx-GO_SCZ_FB-Unnamed_16
Genes (246): ACACB, ACO2, ACTN2, ADCY7, AFG3L2, AGBL2, AGO3, AKT3, ALDH1L2, ALKBH8, ANKRD27, ANLN, AP1M1, APH1B, ARID4A, ARSA, ARSB, ATP2B4, ATP2C1, ATP9A, B4GALT1, BAZ2A, BRD1, BRDT, CACNG7, CAPG, CCL21, CCT6A, CD46, CDC20, CDC73, CDON, CHRNA2, CHRNA4, CNOT11, CNTLN, COL11A1, CORO1A, CPEB3, CRYM, CSK, CTNNA2, CYBRD1, DARS2, DCAF1, DCN, DCPS, DDB2, DDX54, DLG2, DNAH5, DNAI1, DNAJA4, DNM2, DRD2, DRD4, DTNA, DTNBP1, DUSP10, DYRK1B, E2F2, EDEM3, EFNA5, EGF, EGFR, EIF2AK1, EPB41L1, EPB41L2, ERCC1, ERO1B, FARSA, FBXL20, FBXW4, FKBP2, FLT4, FSCN1, FXR1, FYN, GABBR2, GABRA2, GCK, GFI1, GPD1L, GRID2, GRP, H2AZ2, HIF1A, HIP1R, HOOK2, HSCB, HSPD1, IFNA5, IK, IKZF5, IL2, INPP5E, JSRP1, KDM2B, KIF2A, KMT2A, LAMTOR2, LCAT, LMO3, LPL, MAIP1, MAPK3, MAPT, MARK3, MAX, MCOLN3, MEF2A, MEIOC, MGST1, MIPEP, MMP16, MPV17, MRTO4, MSR1, MTG1, MYLK2, MYOM1, NCK1, NCK2, NCOA7, NEDD4, NME8, NOP53, NOSIP, NR1H4, NSD3, NT5C2, NTMT1, NUDC, NUP133, OGDH, P2RX3, P2RX7, PARK7, PAX2, PAX6, PCDHB4, PCLO, PCM1, PDE4D, PDIA3, PEX10, PHF2, PHPT1, PIAS1, PICALM, PIGV, PIK3CB, PLTP, POLG, POSTN, POT1, PPFIA3, PREX2, PRKCZ, PROX1, PSMA4, PSMB10, PTK2B, PTPRA, PTPRC, PUM3, RAB27A, RC3H1, RDH10, RFFL, RHOA, RNF14, RNF168, RNF43, RP1, RPL6, RTF2, RTN4R, SACK1D, SAMHD1, SCIN, SDK2, SEC24B, SIRT2, SIX1, SLA2, SLAIN2, SLC27A5, SLC44A1, SLC46A1, SLC8A3, SLC9B2, SLK, SNAP29, SNAPIN, SNPH, SNX10, SPAST, SPHK2, SSH1, ST6GAL1, STAG1, STAMBP, STAP1, STIMATE, STX4, STXBP2, SUFU, SYNE2, SYT11, TESC, TEX14, TFAP2D, TFAP4, TFRC, TGFBR3, TMEM9, TNRC6B, TP73, TPR, TRIO, TRIP13, TRMT9B, TRPC4, TRPM3, TRPV4, TSG101, TTC21B, UBA6, UBR2, USP13, USP2, UTP6, VPS33A, WDR76, WNT5B, XAB2, XPR1, XRCC6, XRN2, YRDC, YWHAE, ZBTB7B, ZC3H11A, ZC3H14, ZNF365

Column: NIHMS1554664-supplement-Sup_DataSet_4.xlsx-GO_SCZ_FB-Unnamed_17
Genes (242): AARS1, ABCD3, ACAP1, ACD, ACR, ACTB, ACTL6B, ACTN2, ADORA1, ADRA1A, ADRA2A, AGA, AGO2, AHI1, AKAP9, AKT3, ALMS1, ANKH, ANKS1B, APEX1, APOBEC1, ARHGEF10, ARID1A, ASF1A, ATG13, ATP1A2, ATP5F1A, ATP6V0B, AXIN1, B4GALT1, BABAM1, BAIAP3, BAX, BOD1L1, CACNA1A, CACTIN, CAMP, CAPN3, CARS2, CASP8, CBX5, CCT8, CDK5RAP1, CHRNB4, CKAP5, CLU, CNGB1, CNOT1, CPAP, CSK, CTNNA1, CTNNA2, DCPS, DDX6, DIABLO, DLG1, DLG4, DLX1, DNAH8, DNM1L, DNM2, DPEP2, DPEP3, DRD2, DRD3, EEA1, EIF2AK1, EIF2AK2, EIF4H, ELP6, EPHA3, ERCC8, FGFR3, FOLR1, FYN, GABARAPL2, GABRG1, GEMIN5, GOPC, GRIA4, GSTK1, HDAC9, HIPK2, HSP90AA1, HSPD1, HYAL1, IFNA16, IFT57, IL5, INPP4B, INTS13, IREB2, JAM3, JARID2, JMJD6, JPH1, KANSL1, KAT5, KCNA1, KCNA7, KCTD10, KIF2A, KIF3B, KIFAP3, KMT5A, KRR1, LNX2, LRP1, LRP2, LRP4, LRP6, LRRK2, LRRTM2, MAGI3, MAP4, MAPK1, MAPK15, MAPK3, MAPT, MARK4, MARS2, MCCC1, MDK, MED1, MEN1, MOXD1, MRAP2, MTHFS, MTMR9, MYLK2, MYO16, MYO3B, NALCN, NFATC1, NFKB1, NFYC, NGEF, NMT2, NOD2, NOP58, NOS1, NOX4, NR1H3, NSF, NUCKS1, NUDC, NUMB, NUP133, NUS1, OTUB1, P2RX6, PAPOLA, PARK7, PARP1, PATL1, PCDHA6, PCGF6, PCLO, PDE1B, PHF13, PIAS1, PICALM, PIP4P2, PNPLA2, POSTN, PPIA, PPP1R15B, PPP1R1B, PPP2R3C, PPP2R5A, PRSS8, PSEN1, PSEN2, PSMA4, PTGER3, PTPRC, PTPRF, PYCR3, RAB5A, RABGAP1, RALBP1, RBBP8, RHOA, RNF126, RNF185, RPA1, RPAIN, RPGRIP1, RPS5, RPS6KB1, RRN3, SACS, SCYL2, SH3BP2, SHANK1, SIKE1, SIRT1, SIRT2, SIX1, SLC1A3, SLC25A17, SLC44A1, SLC9A4, SMG6, SMO, SPAG6, SRF, SRRT, ST13, ST3GAL1, ST3GAL6, STAC3, STAG1, STAU2, STRAP, STX10, STX7, SV2A, TAF6, TARBP2, TEKT2, TESK1, TEX14, TFRC, THOC3, THPO, TLR9, TNR, TRAF1, TRPV4, TYR, UFL1, ULK4, USP28, VPS18, VPS29, VPS35, VPS4A, VTI1B, WDR1, WNT9B, YWHAE

Column: NIHMS1554664-supplement-Sup_DataSet_4.xlsx-GO_SCZ_FB-Unnamed_18
Genes (234): ABL1, ADCY4, ADGRF5, AGO4, AKAP6, AMPH, ANP32B, APOE, ARFGEF1, ARID1A, ARID1B, ARTN, ASCC1, ATP1A2, ATP2A2, ATXN3, AURKA, BACH2, BAG4, BLOC1S6, BRD8, C6, CACNA1I, CACNB1, CAD, CAMK2B, CAPG, CAPN3, CAPS2, CASP8, CAV1, CCT3, CD14, CDC20, CDK5RAP3, CECR2, CHFR, CHUK, CIAO3, CLU, CNOT1, CNOT7, COL2A1, CRY1, CSK, CTNS, CUL7, DAAM2, DCN, DDX21, DDX6, DGKI, DLX1, DNAJC25, DOC2A, DRD2, DYNC1I2, DYNC2I1, EEA1, EIF3I, EIF3L, ELMO2, EMB, EPHA6, EPN2, EPS15, ESPL1, EXOC2, EZR, FAS, FCGR1A, FGF10, FKBP1B, FKBP1C, FNIP2, FPGS, FZD3, GABRA2, GABRA4, GABRB1, GFI1, GLRA1, GOPC, GORAB, GOT2, GPR68, GREM1, GRIA1, GRID2, HBS1L, HDAC4, HEXB, HIP1R, HSP90AB1, IFNA6, IFNK, IFT80, INPPL1, IP6K2, ITGB5, JMJD6, KCNA1, KCNA7, KDR, KHDRBS2, KLC3, LIMA1, MAP4, MAPK1, MED1, MEF2C, METAP1D, MIB1, MOCS3, MRTFA, MSH2, MTHFD1L, MYL2, MYO10, MZT2A, NAA11, NBN, NCF1, NCOA1, NFE2L1, NGFR, NLK, NLRP2, NOS1, NPC1L1, NSF, PALS1, PARD3, PARK7, PCBP4, PCDHB6, PCDHGA2, PCGF5, PDE6H, PEX16, PFDN4, PIAS1, PICALM, PIGB, PIK3R2, PIWIL2, PLA2G3, PLEKHB1, PNKP, PNPLA1, PPARGC1A, PPM1A, PPP2CB, PPP2R5B, PPP5C, PRIMPOL, PRKAG2, PSEN1, PTP4A1, PTPRG, RAB10, RAB21, RBM24, RDH11, RELA, RELN, RFX4, RHBDD1, RNF2, ROS1, RPA1, RPH3A, RPS5, RPS6KB1, RRP12, RRP9, SALL1, SEZ6, SH3GL3, SHANK2, SIDT1, SIPA1L1, SKA2, SLC34A2, SLC39A8, SLC4A11, SMARCA2, SMARCB1, SMDT1, SMG6, SMOX, SNX9, SPPL3, SREBF1, SRF, STAU1, STN1, STOML2, STRA6, STRN, STX1A, STX4, STX7, SYVN1, TACR2, TDRD9, TERF2, TFAP2A, TFAP2B, TFRC, THRAP3, TIMM9, TLX3, TNFSF4, TNIP3, TNRC6A, TRADD, TTBK1, TUBGCP6, TULP3, TXLNA, TYK2, UNC13B, URM1, USB1, USP36, USP46, VCL, VCP, WARS1, WDR11, WDR82, WNT2B, XRCC3
